Paper: PMC11216623
Gene lists read by software from the paper's tables and supplementary files (Rummagene). Names were converted to human gene symbols, whatever the organism studied; row order is not kept.

Column: pone.0306248.s012.xlsx-Sheet1-Unnamed_2
Genes (6): NCAM1 CD14 S100A9 KRT20 LYZ KRT18

Column: pone.0306248.s012.xlsx-Sheet1-Unnamed_4
Genes (6): TAGLN ACTA2 ITGB3 PPBP SELP ITGA2B

Column: pone.0306248.s012.xlsx-Sheet1-Unnamed_5
Genes (6): KRT1 NKG7 GNLY KLRB1 KRT10 NCAM1
